Paper: PMC8281885
Gene lists read by software from the paper's tables and supplementary files (Rummagene). Names were converted to human gene symbols, whatever the organism studied; row order is not kept.

Column: fonc-11-658552.nxml--Gene
Caption: human ABC transporters have been showed to efflux cancer drugs in some context (5–10) (**Table 1**)  ABC transporters and MDRABCA1ABCA2ABCB1ABCB4ABCB5ABCC1ABCC2ABCC3ABCC4ABCC10ABCG1ABCG2
Genes (12): ABCB4, ABCC1, ABCC4, ABCG2, ABCC2, ABCA1, ABCA2, ABCB1, ABCC3, ABCG1, ABCC10, ABCB5
